Gene lists read by software from the paper's tables and supplementary files (Rummagene). Names were converted to human gene symbols, whatever the organism studied; row order is not kept.

Genes (11): DPP9 ADAM15 OAS1 DLX3 OAS3 HLA-C CCR1 ABO TYK2 IFNAR2 TCF19
Column: DataSheet_1.docx-4-Gene
Caption: (19). Details of the data sources used in the current study are summarized in **Supplementary Table 1**  Click here for additional data file

Paper: PMC10311546
